Paper: PMC12375123
Gene lists read by software from the paper's tables and supplementary files (Rummagene). Names were converted to human gene symbols, whatever the organism studied; row order is not kept.

Column: 41467_2025_63039_MOESM6_ESM.xlsx-Fig_1B-SYMBOL
Genes (62): AKAP8L, APC, ASXL1, ATM, AXL, BRCA1, BRCA2, BRD4, CARM1, CREBBP, DNM2, DNMT1, EGFR, ELL, EP300, EPHA1, EPHA2, EPHA3, EPHA4, EPHA6, EPHA7, EPHB3, EPHB4, ERBB2, ERBB4, ERCC1, FAM222B, FGFR2, FLT1, FLT4, GATAD2A, INSR, INSRR, KDM6A, KDR, KEAP1, KIT, LMTK2, LMTK3, MECOM, MYH9, NCOR1, NF1, NOTCH1, NSD1, PDGFRB, PLCG1, PSIP1, RET, ROR2, ROS1, SETD2, SMARCA4, SPTAN1, STAG2, TCTA, TEK, TIE1, TNPO2, TP53, UBAP2L, ZBTB7B

Column: 41467_2025_63039_MOESM6_ESM.xlsx-Fig_5C-Inhibition_1_µM; 41467_2025_63039_MOESM6_ESM.xlsx-Fig_S5B-Kinase; 41467_2025_63039_MOESM6_ESM.xlsx-Fig_S5C-Kinase; 41467_2025_63039_MOESM6_ESM.xlsx-Fig_S5D-Kinase
Genes (67): ABL1, ABL2, ALK, AXL, BMX, BTK, CSF1R, CSK, DDR1, DDR2, EGFR, EPHA1, EPHA2, EPHA3, EPHA4, EPHA5, EPHA6, EPHA7, EPHA8, EPHB1, EPHB2, EPHB3, EPHB4, ERBB2, ERBB4, FER, FES, FGFR1, FGFR2, FGFR3, FGFR4, FGR, FLT1, FLT3, FLT4, FRK, HCK, IGF1R, INSR, INSRR, ITK, JAK1, JAK2, JAK3, KDR, KIT, LCK, MERTK, MET, MST1R, MUSK, NTRK2, PTK2, PTK2B, PTK6, RET, ROS1, SRC, SRM, SYK, TEC, TEK, TNK2, TXK, TYK2, TYRO3, ZAP70

Column: 41467_2025_63039_MOESM6_ESM.xlsx-Fig_S1L-geneName
Genes (55): ADAMTS2, ADGRA2, ANK3, BMP5, CAPN6, CFH, COL1A2, COL6A2, CP, CTTNBP2, ENC1, FLNA, GABRA2, GABRB2, GRIK2, HDAC9, IGF1, IGFBP7, ITGA8, KALRN, KCNC1, KCNT2, LRCH2, MMP14, MT1E, MT2A, NDRG1, OGFRL1, PCDH11X, PCSK2, PDGFRB, PDK4, PEG10, PLEC, PLS3, POTEH, POTEM, RYR3, SATB1, SEMA5A, SERPINA1, SHOX2, SHROOM3, SLC12A2, SLIT3, STAB1, SULF2, TAL1, TENM1, TNC, TNS3, TRIM67, VCAN, WNT2, ZNF804B

Column: 41467_2025_63039_MOESM6_ESM.xlsx-Fig_S4A-gene_name; 41467_2025_63039_MOESM6_ESM.xlsx-Fig_S4A-gene
Genes (15): EFNB2, EPHB3, FGF2, FLT1, IGF1, IGFBP3, ITGAV, ITGB3, NRP1, NRP2, PDGFB, PDGFD, PDGFRB, TMEM219, VEGFA

Column: 41467_2025_63039_MOESM6_ESM.xlsx-Fig_S4A-gene_a
Genes (7): EFNB2, FGF2, IGF1, IGFBP3, PDGFB, PDGFD, VEGFA

Column: 41467_2025_63039_MOESM6_ESM.xlsx-Fig_S4A-gene_b
Genes (6): EPHB3, FLT1, NRP1, NRP2, PDGFRB, TMEM219
